Paper: PMC9338531 (part 1 of 6)
Source: Rummagene, which extracts columns of genes from supplementary tables. Genes are given as human symbols even where the study used another organism, and not in the table's order.

Column: 13046_2022_2445_MOESM16_ESM.csv--Unnamed_0
Caption: the SpliceAid-F database and the study by Nostrand et al. [16, 17] (Supplementary Table S**9**)  Additional file 16 : Table S9. Annotated splicing factors and regulators
Genes (129): ADAR, AGO2, AKAP8L, AQR, BUD13, CCAR1, CCAR2, CCNL1, CDC40, CELF1, CELF2, DAZAP1, DDX20, DDX42, DDX5, EFTUD2, ELAVL1, ELAVL2, ELAVL3, ELAVL4, ESRP1, ESRP2, EWSR1, FMR1, FUBP1, FUS, GEMIN5, GPKOW, HNRNPA0, HNRNPA1, HNRNPA2B1, HNRNPA3, HNRNPC, HNRNPD, HNRNPDL, HNRNPF, HNRNPH1, HNRNPH2, HNRNPH3, HNRNPK, HNRNPL, HNRNPLL, HNRNPM, HNRNPU, KHDRBS1, KHDRBS2, KHDRBS3, KHSRP, LSM4, MATR3, MBNL1, MSI1, NCBP2, NONO, NOVA1, NOVA2, PCBP1, PCBP2, PCBP3, PNN, PPIG, PPP1R8, PRPF4, PRPF6, PRPF8, PSIP1, PTBP1, PTBP2, PTBP3, PUF60, QKI, RAVER1, RBFOX1, RBFOX2, RBFOX3, RBM14, RBM15, RBM15B, RBM17, RBM22, RBM23, RBM24, RBM25, RBM39, RBM4, RBM47, RBM5, RBM6, RBMX, SAFB, SART3, SF1, SF3A3, SF3B1, SF3B4, SFPQ, SMN1, SMNDC1, SND1, SNRNP200, SNRNP70, SNRPA, SRRM1, SRSF1, SRSF10, SRSF11, SRSF2, SRSF3, SRSF4, SRSF5, SRSF6, SRSF7, SRSF8, SRSF9, STAU1, SUGP2, SYNCRIP, TARDBP, TFIP11, TIA1, TIAL1, TRA2A, TRA2B, U2AF1, U2AF2, YBX1, ZCRB1, ZNF326, ZRANB2

Column: 13046_2022_2445_MOESM18_ESM.xlsx-AASE_A549_KD-GeneID
Caption: To examine the role of ADAR, we identified AASE in **11**  Additional file 18: Table S11. AASE analysis of ADAR knockdown/knockout/overexpression cancer cell lines
Genes (1509): AARS2, AARSD1, ABCC3, ABCD3, ABHD11, ABHD2, ABI1, ACAA1, ACACA, ACBD5, ACD, ACOX1, ACP1, ACSF3, ACTG1, ACTR1B, ACYP1, ADAMTS16, ADAP2, ADARB1, ADCK1, ADD1, ADD3, ADGRF4, ADGRG2, ADGRG6, ADGRL2, ADISSP, ADNP, ADRM1, AFAP1L2, AFMID, AFTPH, AGAP3, AGPAT2, AHDC1, AIMP2, AKAP11, AKIP1, AKR1C2, AKR1C3, AKT1, AKT3, ALDH3A1, ALDOA, ALG1, ALG3, ALKBH6, AMDHD2, AMIGO2, AMOTL2, ANAPC11, ANAPC16, ANK1, ANKLE2, ANKMY1, ANKRD10, ANKRD11, ANKRD13D, ANKRD28, ANKS3, ANXA2, ANXA6, AOPEP, AP1G2, AP1M1, AP4M1, APBA2, APBB3, APEH, APH1A, APIP, APOL2, APPL2, ARAP1, ARF1, ARHGAP19, ARHGAP26, ARHGEF1, ARHGEF10, ARHGEF11, ARHGEF16, ARHGEF18, ARHGEF28, ARL16, ARMC10, ARMC8, ARMCX6, ARNT, ARRB1, ASAH1, ASAP2, ASH1L, ASIC3, ASNSD1, ASPH, ATF2, ATG4B, ATG4D, ATL2, ATOX1, ATP11C, ATP13A3, ATP5F1C, ATP5MF, ATP5PF, ATPAF1, ATXN2L, ATXN3, AUP1, AZI2, BAIAP2, BAIAP2L1, BANF1, BANP, BAP1, BAX, BBIP1, BBOF1, BCAR1, BCAS3, BCAT2, BCL2L12, BCL2L13, BCL9L, BECN1, BICDL1, BID, BIRC6, BIRC7, BLCAP, BLOC1S5, BLTP2, BLTP3B, BMAL2, BOD1L1, BORA, BPTF, BRD10, BRMS1, BTBD19, BTF3L4, BTN3A3, BUB3, C11orf24, C12orf75, C14orf93, C16orf95, C19orf12, C1orf159, C2CD5, C3orf18, C6orf136, C8orf82, CA12, CAD, CALM3, CAMK2G, CAMLG, CAMTA1, CAMTA2, CANX, CAP2, CAPN15, CAPN7, CAPRIN2, CARD19, CARD8, CARM1, CARS1, CASK, CASP8, CBX3, CBY1, CC2D2A, CCBE1, CCDC125, CCDC159, CCDC163, CCDC191, CCDC24, CCDC61, CCDC78, CCDC91, CCM2, CCN5, CCND3, CCNG1, CCNL1, CCSER2, CCT6A, CCT7, CD151, CD22, CD40, CD44, CD46, CD47, CD63, CDC123, CDC25B, CDC25C, CDC42SE1, CDCA7, CDK10, CDK20, CDK4, CDK5RAP2, CDK6, CDKL5, CEACAM6, CENPN, CENPS-CORT, CENPV, CEP131, CEP70, CERS4, CERS5, CES2, CFAP44, CHCHD5, CHD1L, CHD6, CHD8, CHERP, CHMP2A, CHTF18, CHTOP, CHUK, CIAO2A, CIAPIN1, CIB1, CIRBP, CKLF, CKLF-CMTM1, CLASP1, CLASP2, CLCC1, CLCN7, CLDN12, CLDND1, CLEC2D, CLHC1, CLIP1, CLK1, CLN3, CLPTM1L, CLSTN1, CMAS, CMC2, CMC4, CNOT1, CNOT6, CNTNAP3B, COA1, COA6, COL27A1, COL4A5, COL7A1, COMMD2, COMMD3, COMMD3-BMI1, COMMD7, COMT, COMTD1, COPB1, COPS7B, COPZ2, COQ7, COQ8B, COQ9, CPNE7, CPSF1, CPSF7, CRCP, CREBZF, CRIM1, CRLS1, CROCC, CRTC1, CRYZ, CSF1, CSGALNACT1, CSNK1A1, CSNK1D, CSNK1G3, CSPP1, CSRNP2, CTBP2, CTC1, CTDSP2, CTDSPL2, CTNNB1, CTNND1, CTSL, CUEDC1, CUEDC2, CUL2, CUL5, CUL9, CUTC, CYB5B, CYP20A1, CYP24A1, CYRIA, CYRIB, DAD1, DAGLB, DAP3, DBF4B, DCAF10, DCLRE1C, DCTN2, DCUN1D2, DCUN1D5, DCXR, DDB2, DDIAS, DDIT3, DDR1, DDX17, DDX60L, DEF8, DENND1B, DENND3, DENND4B, DENND4C, DENND5A, DENND6B, DEPDC1, DGKQ, DGUOK, DHRS4, DHX35, DHX37, DICER1, DIP2A, DIS3L, DLGAP4, DLST, DMAC2L, DMKN, DMTF1, DMTN, DMXL2, DNA2, DNAAF9, DNAJB4, DNAJC24, DNASE1L1, DNER, DNM1, DNM2, DNPEP, DOCK1, DOCK5, DOCK6, DOCK9, DOK4, DORIP1, DPM1, DPM2, DPY19L2, DPY19L3, DPY19L4, DRC10, DRG2, DROSHA, DST, DSTYK, DTNB, DUS1L, DUS4L, DUSP11, DVL1, DYNC1I2, DYNLL1, DZIP1L, DZIP3, EARS2, ECT2, EDA2R, EDEM2, EEF1A1, EEF1D, EFHD2, EFNA1, EFNA5, EGLN2, EHBP1, EHMT1, EHMT2, EIF2AK3, EIF2B2, EIF4E2, EIF4G1, EIF4G3, EIF4H, EIF6, ELF3, ELF4, ELL2, ELMOD3, ELOVL1, ELP2, ELP3, EMSY, ENDOV, ENO1, ENO2, ENO3, ENOPH1, ENTR1, ENTREP3, EPB41, EPB41L1, EPB41L2, ERBIN, ERCC1, ERCC6, ERCC6L, ERF, ERGIC1, ERGIC2, ESPL1, ESYT1, ESYT2, ETAA1, ETFA, ETS1, ETV6, EVI5, EVI5L, EWSR1, EXOC2, EXOG, EXOSC2, EXOSC3, EXOSC9, EZH2, FAAP20, FADS2, FAM107B, FAM131C, FAM13B, FAM168B, FAM3A, FAM81A, FAM91A1, FANCB, FANCD2, FASTKD4, FAT1, FBH1, FBRSL1, FBXL12, FBXO17, FBXO27, FBXW11, FBXW5, FCGRT, FCSK, FGFR1, FHIP2A, FHIP2B, FHOD3, FIP1L1, FKBP10, FKBP14, FKBP15, FLNA, FLNB, FN1, FNBP1L, FNBP4, FNIP2, FOXK2, FOXM1, FRA10AC1, FSTL3, FTH1, FUZ, FXR1, FYB1, FYN, GABPB1, GAK, GAL3ST1, GALE, GALNT10, GALNT7, GAR1, GBA2, GCLC, GDAP2, GDPD5, GGA1, GGCT, GIGYF2, GIT2, GK, GLMP, GLS, GMEB2, GOLGA4, GOSR2, GPATCH2, GPATCH8, GPBP1, GPCPD1, GRAMD1A, GRB10, GRB14, GREB1, GRIN2D, GTF2I, GTF3A, GTPBP10, H2AC6, H3-3B, H6PD, HACE1, HACL1, HAGH, HAGHL, HAUS5, HAX1, HCFC1R1, HDAC11, HDAC3, HDAC7, HEATR5A, HERC3, HERC4, HEXA, HEXD, HGD, HIBCH, HIKESHI, HINT1, HIPK3, HLA-DMB, HM13, HMBOX1, HMG20B, HMGB3, HMGCR, HNRNPA2B1, HNRNPA3, HNRNPH1, HNRNPH3, HNRNPUL1, HOOK2, HOOK3, HPCAL1, HPS1, HSCB, HSD11B1L, HSD17B14, HSP90AB1, HSPA12A, HSPBP1, HTD2, HUS1, HYPK, IARS1, ICMT, IDE, IDH3A, IDH3B, IDS, IFI27L1, IFNAR2, IFT27, IFT54, IGBP1, IGF2BP3, IGFLR1, IL11RA, IL6ST, ILF3, IMMP1L, IMP4, IMPDH2, INO80E, INPP5K, INPPL1, INTS11, INTS3, IPO7, IQGAP3, IQSEC1, IRAK1, IRF3, IRF9, ISCU, ISOC2, IST1, ISYNA1, ITGA3, ITGA6, ITGB1, ITGB1BP1, ITPRID2, IVNS1ABP, JMY, JTB, KAT2A, KCNMA1, KCNN4, KIAA0408, KIF12, KIF13A, KIF21A, KIF22, KIFC3, KLHDC4, KLHL17, KLHL7, KMT2D, KMT5A, KPNA2, KRABD3, KRIT1, KRT7, KRT81, KTN1, KXD1, L1CAM, L3MBTL2, LACC1, LAMA3, LAMB1, LAMB3, LAMTOR2, LARP1B, LARP4, LARP6, LCA5L, LDHA, LETM2, LETMD1, LIMCH1, LIPH, LMF1, LMNTD2, LMO7, LOC102724023, LPCAT3, LPIN3, LRBA, LRCH4, LRP3, LRP5, LRPPRC, LRR1, LRRC28, LRRC37B, LRRC49, LRRC75B, LRRFIP1, LRRFIP2, LRRK1, LRWD1, LSM2, LSM5, LSM7, LSS, LTBP4, LUC7L, LYPD1, LYST, LZTR1, MACF1, MACROH2A1, MAFK, MAGT1, MAN2A2, MAN2C1, MANBAL, MAP2K2, MAP3K7, MAP3K9, MAP4, MAP4K4, MAP7D1, MAP9, MAPDA, MAPK11, MAPK12, MAPKAPK5, MARCHF6, MARCHF7, MARK2, MARK3, MATN2, MBD1, MBD5, MBNL2, MCCC2, MCIDAS, MCM9, MCTP1, MDH2, MDM4, MECP2, MED16, MED31, MEF2A, MEGF6, MEIOB, MEIS2, MEIS3, MELK, METAP1D, MFF, MFGE8, MFSD11, MFSD12, MFSD8, MGAT5B, MGME1, MGRN1, MGST1, MIA2, MIA3, MIB2, MICAL2, MICALL1, MICALL2, MIGA2, MLH1, MLLT10, MLST8, MLX, MMAB, MMP24, MMS22L, MNAT1, MPDU1, MPDZ, MPG, MPI, MPP2, MPPE1, MPRIP, MPV17, MROH1, MRPL11, MRPL18, MRPL55, MRPL9, MRPS16, MRPS18B, MRPS18C, MRPS35, MSH5, MSI2, MTA1, MTCP1, MTERF4, MTFP1, MTG1, MTMR1, MTMR12, MTMR2, MTMR3, MTRES1, MTSS2, MUS81, MVD, MVK, MVP, MYBBP1A, MYCBP2, MYEOV, MYG1, MYH10, MYL5, MYL6, MYLK, MYO10, MYO18A, MYO19, MYO1B, MYO6, MYO9A, MYOF, MYPN, MZT2B, N4BP2L2, NAA20, NAA25, NAB1, NALF2, NAP1L1, NAP1L4, NAT9, NAV2, NAXD, NAXE, NBEA, NBEAL2, NBPF11, NBPF14, NBPF15, NCAPG2, NCBP2, NCDN, NCOA7, NDEL1, NDST1, NDUFA3, NDUFAF7, NDUFB10, NEBL, NECTIN2, NEDD1, NEDD4, NEDD4L, NEDD8, NEDD8-MDP1, NEK1, NELFB, NEMP1, NETO2, NEXN, NF2, NFATC2IP, NFIB, NICN1, NIN, NIPA2, NIPBL, NIPSNAP3B, NLRC5, NME1-NME2, NME4, NOL10, NOL4L, NONO, NOP16, NOVA1, NPAS1, NPAS2, NPIPA1, NPRL2, NPRL3, NQO1, NRCAM, NRG1, NRL, NSFL1C, NSMAF, NSMCE1, NT5C, NT5C3A, NTHL1, NUBP1, NUCB2, NUDT22, NUMA1, NUMB, NUP62, NUSAP1, OCIAD1, ODF2, OGFOD3, OPTN, ORMDL1, OSBPL6, OTUD7B, OXSR1, P3H4, P4HA2, P4HA3, PACC1, PACRGL, PADI1, PADI3, PAM, PAN3, PAPLN, PAQR5, PAQR6, PARD3, PARG, PARL, PARN, PAXX, PBRM1, PBX1, PBXIP1, PCDHGC3, PCED1A, PCGF5, PCNX2, PCNX3, PCNX4, PCSK6, PDE10A, PDE4D, PDHA1, PDLIM2, PDLIM7, PDS5B, PEX10, PFDN1, PFN2, PGAP2, PGPEP1, PHACTR2, PHACTR4, PHC1, PHF21A, PHKA1, PHKA2, PHLPP2, PHRF1, PICALM, PIF1, PIGA, PIGF, PIGK, PIGT, PILRB, PIP5K1A, PIR, PITPNM2, PKM, PLAGL1, PLAU, PLAUR, PLCB4, PLCD4, PLCXD1, PLD1, PLD3, PLEKHA1, PLOD2, PLOD3, PLS1, PLXNB1, PNISR, PNPLA6, POC1B, POC5, POFUT2, POLB, POLE2, POLG, POLL, POLR2G, POLR2L, POLR3E, POLR3H, POMT1, POMT2, POMZP3, PON2, PON3, POP5, PPHLN1, PPIE, PPIH, PPIP5K1, PPM1A, PPP1R21, PPP2R5C, PPP3CB, PPP6R2, PPP6R3, PPT2, PRC1, PREB, PRELID1, PRELID3B, PRKAR1A, PRKCSH, PRKDC, PRMT1, PRMT2, PRMT3, PROCR, PROSER3, PRP4K, PRR5, PRR5-ARHGAP8, PRRC2C, PRUNE1, PRXL2B, PSEN1, PSMB3, PSMB6, PSMC4, PSME2, PSME3, PTBP1, PTBP3, PTGES3, PTGES3L-AARSD1, PTGR1, PTK2, PTK7, PTMA, PTPDC1, PTPN13, PTPN2, PTPN20, PTPN3, PTPN4, PUF60, PUS1, PWWP3A, PXN, PYROXD1, QARS1, R3HCC1, RAB10, RAB13, RAB29, RAB37, RAB4B, RABEP1, RABEPK, RAD17, RAD51C, RAD52, RAI14, RALGAPA1, RAPGEF6, RASA1, RBBP9, RBCK1, RBFOX2, RBM14-RBM4, RBM25, RBM27, RBM28, RBM4, RBM42, RBM47, RBM5, RBM6, RBMS2, RCCD1, RDM1, RECQL4, RELCH, RELL2, REPS1, RER1, REV3L, REX1BD, REXO2, REXO5, RFNG, RFWD3, RHBDF2, RHBDL3, RHOQ, RHOT1, RHPN1, RIBC1, RICTOR, RIF1, RILPL1, RIN3, RMC1, RMDN1, RNF121, RNF146, RNF217, RNF31, RNH1, RNPEPL1, RO60, ROBO1, RPAIN, RPL17-C18orf32, RPL23, RPL3, RPL30, RPL31, RPL7L1, RPN2, RPP14, RPP40, RPS14, RPS24, RPS25, RPS27L, RPS29, RPS6KC1, RPS8, RPUSD3, RRAGB, RRBP1, RTEL1, RTKN, RUNX2, RWDD3, RXRB, S100A6, SAE1, SAT1, SAT2, SAXO6, SBF2, SBNO2, SCAMP5, SCAP, SCARB1, SCG5, SCMH1, SCRIB, SEC13, SEC16A, SEC22C, SEC23IP, SEC24B, SEC24C, SEC31A, SEC61A2, SEMA4B, SENP6, SENP7, SEPTIN2, SEPTIN6, SERGEF, SETD5, SETD9, SFI1, SFR1, SFSWAP, SFXN4, SGCE, SH2B1, SH2D5, SH3D19, SH3KBP1, SH3TC1, SHARPIN, SHC1, SHKBP1, SHMT1, SIDT1, SIGIRR, SIN3A, SIRT6, SKA3, SLC11A2, SLC12A5, SLC18B1, SLC22A17, SLC22A5, SLC24A1, SLC25A29, SLC25A32, SLC25A36, SLC25A39, SLC29A2, SLC2A8, SLC30A3, SLC35A5, SLC35H1, SLC39A9, SLC41A2, SLC46A1, SLC46A3, SLC47A1, SLC51B, SLC66A1, SLC75A1, SLC9A8, SLC9D1, SMAD6, SMARCA1, SMARCAL1, SMARCC1, SMARCC2, SMARCD1, SMARCD3, SMC4, SMC6, SMG5, SMG7, SMIM13, SMIM7, SMS, SMUG1, SNAP25, SNAP47, SNAPC5, SNRNP27, SNRPB, SNX1, SNX11, SNX14, SNX5, SPAG4, SPART, SPAST, SPATS2, SPATS2L, SPECC1L, SPEN, SPG11, SPG21, SPG7, SPIN1, SPNS1, SPOUT1, SPTAN1, SPTBN1, SQSTM1, SRC, SREBF1, SREK1, SRRM5, SRSF7, SSBP3, SSH1, SSR2, SSRP1, SSX2IP, ST7, STAMBPL1, STAT1, STIL, STIM1, STK10, STK11, STK25, STK26, STK38L, STRADA, STRIP1, STRN4, STT3B, STX2, STX3, STX8, SUB1, SUGP1, SULT1A1, SUMF2, SVIL, SYCP2L, SYNC, SYNE1, SYNJ2, SYNJ2BP-COX16, SYNRG, SYTL2, TAB3, TACC3, TAF10, TAF15, TAF1C, TALDO1, TANC2, TAOK3, TARBP2, TASOR2, TATDN1, TBC1D5, TBC1D8, TBCE, TBCK, TBK1, TBXAS1, TCAIM, TCEA2, TCEAL8, TCF12, TCF25, TCF4, TCF7, TCF7L2, TCFL5, TCIRG1, TEAD1, TECPR2, TECR, TEDC1, TEDC2, TERF1, TESK1, TET1, TEX261, TFPI, TGDS, TGFBI, TGIF1, THAP12, THAP6, THAP7, THUMPD3, TIMM50, TJP1, TK1, TKFC, TLCD2, TLE1, TLE4, TMBIM6, TMC6, TMCC1, TMCO4, TMEM120A, TMEM126A, TMEM126B, TMEM14B, TMEM14C, TMEM161B, TMEM164, TMEM175, TMEM179B, TMEM205, TMEM248, TMEM259, TMEM41B, TMEM51, TMEM69, TMEM80, TMEM91, TMEM92, TMEM94, TMEM9B, TMX2, TNFRSF12A, TNKS, TNRC18, TNRC6A, TOE1, TOP1MT, TOP3A, TOR3A, TP53I3, TPCN2, TPD52L2, TPGS2, TPM1, TPM2, TPM4, TRABD2A, TRAF3, TRAF7, TRAM1, TRAPPC11, TRAPPC14, TRDMT1, TRIM21, TRIM27, TRIM56, TRIM65, TRIO, TRIP10, TRIP11, TROAP, TRPM7, TSC2, TSEN15, TSG101, TSNARE1, TSPAN15, TSPAN18, TSPAN33, TTC13, TTC23, TTC3, TTC31, TTC8, TTC9C, TTI2, TTYH3, TUB, TUBA4A, TUBD1, TUBG2, TUBGCP2, TULP3, TUSC3, TXNDC11, TXNL4A, TXNRD1, TYSND1, U2AF2, UACA, UAP1, UBA1, UBAP2L, UBE2A, UBE2D2, UBE2D3, UBE2G1, UBE2V1, UBL5, UBL7, UBP1, UBQLN1, UBXN1, UCHL1, UCHL5, UFD1, UIMC1, ULK3, UPF3A, UPP1, UPRT, UQCC5, UQCC6, URI1, UROS, USP10, USP14, USP4, USP9Y, UTP25, UTRN, VAMP1, VCF1, VEGFB, VEZT, VHL, VIRMA, VKORC1L1, VLDLR, VMA22, VMP1, VPS28, VPS29, VPS36, VPS37A, VPS54, VRK2, VRK3, VSIG10, VTI1A, WASHC2A, WASHC2C, WBP1, WDR11, WDR20, WDR27, WDR31, WDR35, WDR44, WDR45, WDR62, WDR7, WDR74, WDSUB1, WHR1, WNK1, WNK2, XIAP, XPO1, YDJC, YIF1B, YIPF1, YWHAE, YWHAQ, ZBTB1, ZBTB35, ZC3H11A, ZC3H14, ZC3H7A, ZCCHC2, ZDHHC16, ZDHHC20, ZDHHC21, ZDHHC23, ZDHHC7, ZFAND2B, ZFAND4, ZMIZ2, ZMYND10, ZMYND8, ZNF140, ZNF185, ZNF207, ZNF211, ZNF227, ZNF250, ZNF254, ZNF260, ZNF263, ZNF267, ZNF283, ZNF326, ZNF420, ZNF532, ZNF567, ZNF586, ZNF607, ZNF615, ZNF621, ZNF638, ZNF687, ZNF7, ZNF749, ZNG1B, ZNG1E, ZNHIT3, ZNHIT6, ZRANB2, ZRANB3

Column: 13046_2022_2445_MOESM18_ESM.xlsx-AASE_A549_KD-geneSymbol
Caption: To examine the role of ADAR, we identified AASE in **11**  Additional file 18: Table S11. AASE analysis of ADAR knockdown/knockout/overexpression cancer cell lines
Genes (1507): AARS2, AARSD1, ABCC3, ABCD3, ABHD11, ABHD2, ABI1, ACAA1, ACACA, ACBD5, ACD, ACOX1, ACP1, ACSF3, ACTG1, ACTR1B, ACYP1, ADAMTS16, ADAP2, ADARB1, ADCK1, ADD1, ADD3, ADGRF4, ADGRG2, ADGRG6, ADGRL2, ADISSP, ADNP, ADRM1, AFAP1L2, AFMID, AFTPH, AGAP3, AGPAT2, AHDC1, AIMP2, AKAP11, AKIP1, AKR1C2, AKR1C3, AKT1, AKT3, ALDH3A1, ALDOA, ALG1, ALG3, ALKBH6, AMDHD2, AMIGO2, AMOTL2, ANAPC11, ANAPC16, ANK1, ANKLE2, ANKMY1, ANKRD10, ANKRD11, ANKRD13D, ANKRD28, ANKS3, ANXA2, ANXA6, AOPEP, AP1G2, AP1M1, AP4M1, APBA2, APBB3, APEH, APH1A, APIP, APOL2, APPL2, ARAP1, ARF1, ARHGAP19, ARHGAP26, ARHGEF1, ARHGEF10, ARHGEF11, ARHGEF16, ARHGEF18, ARHGEF28, ARL16, ARMC10, ARMC8, ARMCX6, ARNT, ARRB1, ASAH1, ASAP2, ASH1L, ASIC3, ASNSD1, ASPH, ATF2, ATG4B, ATG4D, ATL2, ATOX1, ATP11C, ATP13A3, ATP5F1C, ATP5MF, ATP5PF, ATPAF1, ATXN2L, ATXN3, AUP1, AZI2, BAIAP2, BAIAP2L1, BANF1, BANP, BAP1, BAX, BBIP1, BBOF1, BCAR1, BCAS3, BCAT2, BCL2L12, BCL2L13, BCL9L, BECN1, BICDL1, BID, BIRC6, BIRC7, BLCAP, BLOC1S5, BLTP2, BLTP3B, BMAL2, BOD1L1, BORA, BPTF, BRD10, BRMS1, BTBD19, BTF3L4, BTN3A3, BUB3, C11orf24, C12orf75, C14orf93, C16orf95, C19orf12, C1orf159, C2CD5, C3orf18, C6orf136, C8orf82, CA12, CAD, CALM3, CAMK2G, CAMLG, CAMTA1, CAMTA2, CANX, CAP2, CAPN15, CAPN7, CAPRIN2, CARD19, CARD8, CARM1, CARS1, CASK, CASP8, CBX3, CBY1, CC2D2A, CCBE1, CCDC125, CCDC159, CCDC163, CCDC191, CCDC24, CCDC61, CCDC78, CCDC91, CCM2, CCN5, CCND3, CCNG1, CCNL1, CCSER2, CCT6A, CCT7, CD151, CD22, CD40, CD44, CD46, CD47, CD63, CDC123, CDC25B, CDC25C, CDC42SE1, CDCA7, CDK10, CDK20, CDK4, CDK5RAP2, CDK6, CDKL5, CEACAM6, CENPN, CENPS-CORT, CENPV, CEP131, CEP70, CERS4, CERS5, CES2, CFAP44, CHCHD5, CHD1L, CHD6, CHD8, CHERP, CHMP2A, CHTF18, CHTOP, CHUK, CIAO2A, CIAPIN1, CIB1, CIRBP, CKLF, CKLF-CMTM1, CLASP1, CLASP2, CLCC1, CLCN7, CLDN12, CLDND1, CLEC2D, CLHC1, CLIP1, CLK1, CLN3, CLPTM1L, CLSTN1, CMAS, CMC2, CMC4, CNOT1, CNOT6, CNTNAP3B, COA1, COA6, COL27A1, COL4A5, COL7A1, COMMD2, COMMD3, COMMD3-BMI1, COMMD7, COMT, COMTD1, COPB1, COPS7B, COPZ2, COQ7, COQ8B, COQ9, CPNE7, CPSF1, CPSF7, CRCP, CREBZF, CRIM1, CRLS1, CROCC, CRTC1, CRYZ, CSF1, CSGALNACT1, CSNK1A1, CSNK1D, CSNK1G3, CSPP1, CSRNP2, CTBP2, CTC1, CTDSP2, CTDSPL2, CTNNB1, CTNND1, CTSL, CUEDC1, CUEDC2, CUL2, CUL5, CUL9, CUTC, CYB5B, CYP20A1, CYP24A1, CYRIA, CYRIB, DAD1, DAGLB, DAP3, DBF4B, DCAF10, DCLRE1C, DCTN2, DCUN1D2, DCUN1D5, DCXR, DDB2, DDIAS, DDIT3, DDR1, DDX17, DDX60L, DEF8, DENND1B, DENND3, DENND4B, DENND4C, DENND5A, DENND6B, DEPDC1, DGKQ, DGUOK, DHRS4, DHX35, DHX37, DICER1, DIP2A, DIS3L, DLGAP4, DLST, DMAC2L, DMKN, DMTF1, DMTN, DMXL2, DNA2, DNAAF9, DNAJB4, DNAJC24, DNASE1L1, DNER, DNM1, DNM2, DNPEP, DOCK1, DOCK5, DOCK6, DOCK9, DOK4, DORIP1, DPM1, DPM2, DPY19L2, DPY19L3, DPY19L4, DRC10, DRG2, DROSHA, DST, DSTYK, DTNB, DUS1L, DUS4L, DUSP11, DVL1, DYNC1I2, DYNLL1, DZIP1L, DZIP3, EARS2, ECT2, EDA2R, EDEM2, EEF1A1, EEF1D, EFHD2, EFNA1, EFNA5, EGLN2, EHBP1, EHMT1, EHMT2, EIF2AK3, EIF2B2, EIF4E2, EIF4G1, EIF4G3, EIF4H, EIF6, ELF3, ELF4, ELL2, ELMOD3, ELOVL1, ELP2, ELP3, EMSY, ENDOV, ENO1, ENO2, ENO3, ENOPH1, ENTR1, ENTREP3, EPB41, EPB41L1, EPB41L2, ERBIN, ERCC1, ERCC6, ERCC6L, ERF, ERGIC1, ERGIC2, ESPL1, ESYT1, ESYT2, ETAA1, ETFA, ETS1, ETV6, EVI5, EVI5L, EWSR1, EXOC2, EXOG, EXOSC2, EXOSC3, EXOSC9, EZH2, FAAP20, FADS2, FAM107B, FAM131C, FAM13B, FAM168B, FAM3A, FAM81A, FAM91A1, FANCB, FANCD2, FASTKD4, FAT1, FBH1, FBRSL1, FBXL12, FBXO17, FBXO27, FBXW11, FBXW5, FCGRT, FCSK, FGFR1, FHIP2A, FHIP2B, FHOD3, FIP1L1, FKBP10, FKBP14, FKBP15, FLNA, FLNB, FN1, FNBP1L, FNBP4, FNIP2, FOXK2, FOXM1, FRA10AC1, FSTL3, FTH1, FUZ, FXR1, FYB1, FYN, GABPB1, GAK, GAL3ST1, GALE, GALNT10, GALNT7, GAR1, GBA2, GCLC, GDAP2, GDPD5, GGA1, GGCT, GIGYF2, GIT2, GK, GLMP, GLS, GMEB2, GOLGA4, GOSR2, GPATCH2, GPATCH8, GPBP1, GPCPD1, GRAMD1A, GRB10, GRB14, GREB1, GRIN2D, GTF2I, GTF3A, GTPBP10, H2AC6, H3-3B, H6PD, HACE1, HACL1, HAGH, HAGHL, HAUS5, HAX1, HCFC1R1, HDAC11, HDAC3, HDAC7, HEATR5A, HERC3, HERC4, HEXA, HEXD, HGD, HIBCH, HIKESHI, HINT1, HIPK3, HLA-DMB, HM13, HMBOX1, HMG20B, HMGB3, HMGCR, HNRNPA2B1, HNRNPA3, HNRNPH1, HNRNPH3, HNRNPUL1, HOOK2, HOOK3, HPCAL1, HPS1, HSCB, HSD11B1L, HSD17B14, HSP90AB1, HSPA12A, HSPBP1, HTD2, HUS1, HYPK, IARS1, ICMT, IDE, IDH3A, IDH3B, IDS, IFI27L1, IFNAR2, IFT27, IFT54, IGBP1, IGF2BP3, IGFLR1, IL11RA, IL6ST, ILF3, IMMP1L, IMP4, IMPDH2, INO80E, INPP5K, INPPL1, INTS11, INTS3, IPO7, IQGAP3, IQSEC1, IRAK1, IRF3, IRF9, ISCU, ISOC2, IST1, ISYNA1, ITGA3, ITGA6, ITGB1, ITGB1BP1, ITPRID2, IVNS1ABP, JMY, JTB, KAT2A, KCNMA1, KCNN4, KIAA0408, KIF12, KIF13A, KIF21A, KIF22, KIFC3, KLHDC4, KLHL17, KLHL7, KMT2D, KMT5A, KPNA2, KRABD3, KRIT1, KRT7, KRT81, KTN1, KXD1, L1CAM, L3MBTL2, LACC1, LAMA3, LAMB1, LAMB3, LAMTOR2, LARP1B, LARP4, LARP6, LCA5L, LDHA, LETM2, LETMD1, LIMCH1, LIPH, LMF1, LMNTD2, LMO7, LPCAT3, LPIN3, LRBA, LRCH4, LRP3, LRP5, LRPPRC, LRR1, LRRC28, LRRC37B, LRRC49, LRRC75B, LRRFIP1, LRRFIP2, LRRK1, LRWD1, LSM2, LSM5, LSM7, LSS, LTBP4, LUC7L, LYPD1, LYST, LZTR1, MACF1, MACROH2A1, MAFK, MAGT1, MAN2A2, MAN2C1, MANBAL, MAP2K2, MAP3K7, MAP3K9, MAP4, MAP4K4, MAP7D1, MAP9, MAPDA, MAPK11, MAPK12, MAPKAPK5, MARK2, MARK3, MATN2, MATR3, MBD1, MBD5, MBNL2, MCCC2, MCIDAS, MCM9, MCTP1, MDH2, MDM4, MECP2, MED16, MED31, MEF2A, MEGF6, MEIOB, MEIS2, MEIS3, MELK, METAP1D, MFF, MFGE8, MFSD11, MFSD12, MFSD8, MGAT5B, MGME1, MGRN1, MGST1, MIA2, MIA3, MIB2, MICAL2, MICALL1, MICALL2, MIGA2, MLH1, MLLT10, MLST8, MLX, MMAB, MMP24, MMS22L, MNAT1, MPDU1, MPDZ, MPG, MPI, MPP2, MPPE1, MPRIP, MPV17, MROH1, MRPL11, MRPL18, MRPL55, MRPL9, MRPS16, MRPS18B, MRPS18C, MRPS35, MSH5, MSI2, MTA1, MTCP1, MTERF4, MTFP1, MTG1, MTMR1, MTMR12, MTMR2, MTMR3, MTRES1, MTSS2, MUS81, MVD, MVK, MVP, MYBBP1A, MYCBP2, MYEOV, MYG1, MYH10, MYL5, MYL6, MYLK, MYO10, MYO18A, MYO19, MYO1B, MYO6, MYO9A, MYOF, MYPN, MZT2B, N4BP2L2, NAA20, NAA25, NAB1, NALF2, NAP1L1, NAP1L4, NAT9, NAV2, NAXD, NAXE, NBEA, NBEAL2, NBPF11, NBPF14, NBPF15, NCAPG2, NCBP2, NCDN, NCOA7, NDEL1, NDST1, NDUFA3, NDUFAF7, NDUFB10, NEBL, NECTIN2, NEDD1, NEDD4, NEDD4L, NEDD8, NEDD8-MDP1, NEK1, NELFB, NEMP1, NETO2, NEXN, NF2, NFATC2IP, NFIB, NICN1, NIN, NIPA2, NIPBL, NIPSNAP3B, NLRC5, NME1-NME2, NME4, NOL10, NOL4L, NONO, NOP16, NOVA1, NPAS1, NPAS2, NPIPA1, NPRL2, NPRL3, NQO1, NRCAM, NRG1, NRL, NSFL1C, NSMAF, NSMCE1, NT5C, NT5C3A, NTHL1, NUBP1, NUCB2, NUDT22, NUMA1, NUMB, NUP62, NUSAP1, OCIAD1, ODF2, OGFOD3, OPTN, ORMDL1, OSBPL6, OTUD7B, OXSR1, P3H4, P4HA2, P4HA3, PACC1, PACRGL, PADI1, PADI3, PAM, PAN3, PAPLN, PAQR5, PAQR6, PARD3, PARG, PARL, PARN, PAXX, PBRM1, PBX1, PBXIP1, PCDHGC3, PCED1A, PCGF5, PCNX2, PCNX3, PCNX4, PCSK6, PDE10A, PDE4D, PDHA1, PDLIM2, PDLIM7, PDS5B, PEX10, PFDN1, PFN2, PGAP2, PGPEP1, PHACTR2, PHACTR4, PHC1, PHF21A, PHKA1, PHKA2, PHLPP2, PHRF1, PICALM, PIF1, PIGA, PIGF, PIGK, PIGT, PILRB, PIP5K1A, PIR, PITPNM2, PKM, PLAGL1, PLAU, PLAUR, PLCB4, PLCD4, PLCXD1, PLD1, PLD3, PLEKHA1, PLOD2, PLOD3, PLS1, PLXNB1, PMS2, PNISR, PNPLA6, POC1B, POC5, POFUT2, POLB, POLE2, POLG, POLL, POLR2G, POLR2L, POLR3E, POLR3H, POMT1, POMT2, POMZP3, PON2, PON3, POP5, PPHLN1, PPIE, PPIH, PPIP5K1, PPM1A, PPP1R21, PPP2R5C, PPP3CB, PPP6R2, PPP6R3, PPT2, PRC1, PREB, PRELID1, PRELID3B, PRKAR1A, PRKCSH, PRKDC, PRMT1, PRMT2, PRMT3, PROCR, PROSER3, PRP4K, PRR5, PRR5-ARHGAP8, PRRC2B, PRRC2C, PRUNE1, PRXL2B, PSEN1, PSMB3, PSMB6, PSMC4, PSME2, PSME3, PTBP1, PTBP3, PTGES3, PTGES3L-AARSD1, PTGR1, PTK2, PTK7, PTMA, PTPDC1, PTPN13, PTPN2, PTPN20, PTPN3, PTPN4, PUF60, PUS1, PXN, PYROXD1, R3HCC1, RAB10, RAB13, RAB29, RAB37, RAB4B, RABEP1, RABEPK, RAD17, RAD51C, RAD52, RAI14, RALGAPA1, RAPGEF6, RASA1, RBBP9, RBCK1, RBFOX2, RBM14-RBM4, RBM25, RBM27, RBM28, RBM4, RBM42, RBM47, RBM5, RBM6, RBMS2, RCCD1, RDM1, RECQL4, RELCH, RELL2, REPS1, RER1, REV3L, REX1BD, REXO2, REXO5, RFNG, RFWD3, RHBDF2, RHBDL3, RHOQ, RHOT1, RHPN1, RIBC1, RICTOR, RIF1, RILPL1, RIN3, RMC1, RMDN1, RNF121, RNF146, RNF217, RNF31, RNH1, RNPEPL1, RO60, ROBO1, RPAIN, RPL17-C18orf32, RPL23, RPL3, RPL30, RPL31, RPL7L1, RPN2, RPP14, RPP40, RPS14, RPS24, RPS25, RPS27L, RPS29, RPS6KC1, RPS8, RPUSD3, RRAGB, RRBP1, RTEL1, RTKN, RUNX2, RWDD3, RXRB, S100A6, SAE1, SAT1, SAT2, SAXO6, SBF2, SBNO2, SCAMP5, SCAP, SCARB1, SCG5, SCMH1, SCRIB, SEC13, SEC16A, SEC22C, SEC23IP, SEC24B, SEC24C, SEC31A, SEC61A2, SEMA4B, SENP6, SENP7, SERGEF, SETD5, SETD9, SFI1, SFR1, SFSWAP, SFXN4, SGCE, SH2B1, SH2D5, SH3D19, SH3KBP1, SH3TC1, SHARPIN, SHC1, SHKBP1, SHMT1, SIDT1, SIGIRR, SIN3A, SIRT6, SKA3, SLC11A2, SLC12A5, SLC18B1, SLC22A17, SLC22A5, SLC24A1, SLC25A29, SLC25A32, SLC25A36, SLC25A39, SLC29A2, SLC2A8, SLC30A3, SLC35A5, SLC35H1, SLC39A9, SLC41A2, SLC46A1, SLC46A3, SLC47A1, SLC51B, SLC66A1, SLC75A1, SLC9A8, SLC9D1, SMAD6, SMARCA1, SMARCAL1, SMARCC1, SMARCC2, SMARCD1, SMARCD3, SMC4, SMC6, SMG5, SMG7, SMIM13, SMIM7, SMS, SMUG1, SNAP25, SNAP47, SNAPC5, SNRNP27, SNRPB, SNX1, SNX11, SNX14, SNX5, SOD2, SPAG4, SPART, SPAST, SPATS2, SPATS2L, SPECC1L, SPEN, SPG11, SPG21, SPG7, SPIN1, SPNS1, SPOUT1, SPTAN1, SPTBN1, SQSTM1, SRC, SREBF1, SREK1, SRRM5, SRSF7, SSBP3, SSH1, SSR2, SSRP1, SSX2IP, ST7, STAMBPL1, STAT1, STIL, STIM1, STK10, STK11, STK25, STK26, STK38L, STRADA, STRIP1, STRN4, STT3B, STX2, STX3, STX8, SUB1, SUGP1, SULT1A1, SUMF2, SVIL, SYCP2L, SYNC, SYNE1, SYNJ2, SYNJ2BP-COX16, SYNRG, SYTL2, TAB3, TACC3, TAF10, TAF15, TAF1C, TALDO1, TANC2, TAOK3, TARBP2, TASOR2, TATDN1, TBC1D5, TBC1D7, TBC1D8, TBCE, TBCK, TBK1, TBXAS1, TCAIM, TCEA2, TCEAL8, TCF12, TCF25, TCF4, TCF7, TCF7L2, TCFL5, TCIRG1, TEAD1, TECPR2, TECR, TEDC1, TEDC2, TERF1, TESK1, TET1, TEX261, TFPI, TGDS, TGFBI, TGIF1, THAP12, THAP6, THAP7, THUMPD3, TIMM50, TJP1, TK1, TKFC, TLCD2, TLE1, TLE4, TMBIM6, TMC6, TMCC1, TMCO4, TMEM120A, TMEM126A, TMEM126B, TMEM14B, TMEM14C, TMEM161B, TMEM164, TMEM175, TMEM179B, TMEM205, TMEM248, TMEM259, TMEM41B, TMEM51, TMEM69, TMEM80, TMEM91, TMEM92, TMEM94, TMEM9B, TMX2, TNFRSF12A, TNKS, TNRC18, TNRC6A, TOE1, TOP1MT, TOP3A, TOR3A, TP53I3, TPCN2, TPD52L2, TPGS2, TPM1, TPM2, TPM4, TRABD2A, TRAF3, TRAF7, TRAM1, TRAPPC11, TRAPPC14, TRDMT1, TRIM21, TRIM27, TRIM56, TRIM65, TRIO, TRIP10, TRIP11, TROAP, TRPM7, TSC2, TSEN15, TSG101, TSNARE1, TSPAN15, TSPAN18, TSPAN33, TTC13, TTC23, TTC3, TTC31, TTC8, TTC9C, TTI2, TTYH3, TUB, TUBA4A, TUBD1, TUBG2, TUBGCP2, TULP3, TUSC3, TXNDC11, TXNL4A, TXNRD1, TYSND1, U2AF2, UACA, UAP1, UBA1, UBAP2L, UBE2A, UBE2D2, UBE2D3, UBE2G1, UBE2V1, UBL5, UBL7, UBP1, UBQLN1, UBXN1, UCHL1, UCHL5, UFD1, UIMC1, ULK3, UPF3A, UPP1, UPRT, UQCC5, UQCC6, URI1, UROS, USP10, USP14, USP4, USP9Y, UTP25, UTRN, VAMP1, VCF1, VEGFB, VEZT, VHL, VIRMA, VKORC1L1, VLDLR, VMA22, VMP1, VPS28, VPS29, VPS36, VPS37A, VPS54, VRK2, VRK3, VSIG10, VTI1A, WASHC2A, WASHC2C, WBP1, WDR11, WDR20, WDR27, WDR31, WDR35, WDR44, WDR45, WDR62, WDR7, WDR74, WDSUB1, WHR1, WNK1, WNK2, XIAP, XPO1, YDJC, YIF1B, YIPF1, YWHAE, YWHAQ, ZBTB1, ZBTB35, ZC3H11A, ZC3H14, ZC3H7A, ZCCHC2, ZDHHC16, ZDHHC20, ZDHHC21, ZDHHC23, ZDHHC7, ZFAND2B, ZFAND4, ZMIZ2, ZMYND10, ZMYND8, ZNF140, ZNF185, ZNF207, ZNF211, ZNF227, ZNF250, ZNF254, ZNF260, ZNF263, ZNF267, ZNF283, ZNF326, ZNF420, ZNF532, ZNF567, ZNF586, ZNF607, ZNF615, ZNF621, ZNF638, ZNF687, ZNF7, ZNF749, ZNG1B, ZNG1E, ZNHIT3, ZNHIT6, ZRANB2, ZRANB3

Column: 13046_2022_2445_MOESM18_ESM.xlsx-AASE_A549_KO-GeneID
Caption: To examine the role of ADAR, we identified AASE in **11**  Additional file 18: Table S11. AASE analysis of ADAR knockdown/knockout/overexpression cancer cell lines
Genes (165): AAR2, ABCC2, ABHD11, ACD, ACY1, ADISSP, AGRN, AKIP1, AKNA, ANAPC10, ARFGEF1, ARPP19, ASPH, ATXN2L, AXIN2, BCAS3, BCS1L, BID, C21orf58, CAP1, CAPN12, CCDC90B, CDC14B, CDK7, CEP131, CEP295, CHTF18, CIAPIN1, CLK4, COMTD1, COX18, CPLANE2, CPNE7, CRAMP1, CYP24A1, DAG1, DCLRE1C, DDC, DENND4C, DMAC2L, DMKN, EDRF1, EEF1B2, EIF2AK4, EIF4A1, ENDOV, EPS8L1, EXO1, FAM111A, FAM168B, FANCA, FASTKD4, FBF1, FIGNL1, FOSL2, FRYL, GINS1, GMPR2, GOLGA1, GOLGB1, GON4L, GOSR2, GUK1, GUSB, HSD17B14, HSF4, IDH3B, IL11RA, IL32, INPP5B, IQCK, ISYNA1, KIAA0232, KLHDC10, KMT2C, LIPE, LRRC23, MARF1, MATN2, MBNL2, METTL26, MFSD8, MIIP, MRPL24, MRPL55, MRRF, MTERF4, MYCBP2, MYO9B, NAGLU, NAV2, NBPF11, NDST1, NDUFA8, NEURL4, NHSL1, NOSIP, NR2C2AP, NTAN1, NUDT1, OPTN, PACSIN3, PBX3, PDZK1IP1, PHC3, PHTF1, PIP5K1C, PLEKHA6, POM121, PRIMPOL, PRPF39, PTCD3, PTMA, PTPN18, RANBP10, RAP1A, RAPGEF2, RIN2, RNF157, ROGDI, RPL6, SCMH1, SCML1, SDR39U1, SEC16A, SEPTIN6, SFI1, SHANK2, SIRT6, SLC25A36, SLC30A6, SLC35A3, SMARCAD1, SMARCB1, STOX2, TATDN3, TENM2, THNSL1, TIRAP, TMEM258, TNRC6C, TNS4, TOP6BL, TOR2A, TRPM7, TSC2, TSPAN31, TUBGCP5, TYMP, UBE2C, VPS29, WDR19, WDR4, YBX3, ZBTB38, ZMYM3, ZMYND8, ZNF140, ZNF207, ZNF232, ZNF317, ZNF43, ZNF614, ZNF791, ZSWIM7
